Paper: PMC11450094
Source: Rummagene, which extracts columns of genes from supplementary tables. Genes are given as human symbols even where the study used another organism, and not in the table's order.

Column: 41420_2024_2152_MOESM1_ESM.pdf-0-Primer
Genes (6): ACSL4 FTH1 GPX4 SLC7A11 SOX2 TRIB3
